Paper: PMC9640792
Gene lists read by software from the paper's tables and supplementary files (Rummagene). Names were converted to human gene symbols, whatever the organism studied; row order is not kept.

Column: 40031_2022_Article_815.nxml--Unnamed_1
Caption: cost and from those biclusters (top 5), 10 common genes have been identified (Table **11**)  Biological relevance of top 5 biclusters of GSE26927 datasetSignificant genes (based on p value < 0.05) from obtained common genesUSH2A–GTF3ADNPEPRPP21GKAP1LRATSYK
Genes (10): GKAP1, RPP21, LRAT, PLA2G2D, DNPEP, KCNE3, USH2A, GTF3A, PYHIN1, SYK

Column: 40031_2022_Article_815.nxml--Unnamed_2
Genes (7): SYK, GKAP1, GTF3A, DNPEP, LRAT, RPP21, USH2A
